Paper: PMC3919793
Source: Rummagene, which extracts columns of genes from supplementary tables. Genes are given as human symbols even where the study used another organism, and not in the table's order.

Column: v1.xml-Table_1-Subgroup
Genes (12): RB1 NRAS TP53 PAX5 IKZF1 KRAS NF1 FLT3 IKZF2 PTPN11 PAG1 IKZF3
